Paper: PMC10680349
Source: Rummagene, which extracts columns of genes from supplementary tables. Genes are given as human symbols even where the study used another organism, and not in the table's order.

Column: 40824_2023_448_MOESM1_ESM.docx-0-Gene
Caption: for quantification. The primer sequences used for the qRT-PCR analysis are listed in Table S**1**  Additional file 1: Supplementary Fig. 1. The optical images for the heat treatment (HT) of MSCs. a The optical images of MSCs for HT at temperature 41 and 44ºC for 0.5, 1, and 2 h. b The optical images of MSCs for HT at temperature 41 and 44ºC for 1 h once (1X) and twice (2X). Scale bars are 200 μm. Supplementary Fig. 2. Optical images for colony formation assay and ß-gal staining. a The images of stained colonies formed by MSCs in six-well plates. b The images of ß-gal-stained MSCs in 12-well plates. Scale bars are 200 μm. Supplementary Fig. 3. The lasting effect. a The optical images of MSCs at each passage. b The population of each surface marker-stained MSCs at P+6 using flow cytometry. Scale bars are 200 μm. Supplementary Fig. 4. Periodic HT. a The optical images of heat treated-MSCs at each passage. b The population of surface marker-stained MSCs at each passage using flow cytometry. Scale bars are 200 μm. Supplementary Fig. 5. Periodic HT. The stained images of trilineage differentiation at a P+4, b P+7, and c P+10. Scale bars are 200 μm. Table S1. Primer sequences for qRT-PCR
Genes (11): ACAN ATM COL2A1 GAPDH HSPA1A NANOG POU5F1 RUNX2 SOX2 SOX9 SPP1
